Gene lists read by software from the paper's tables and supplementary files (Rummagene). Names were converted to human gene symbols, whatever the organism studied; row order is not kept.

Genes (7): ACAN, COL1A1, COL2A1, GAPDH, MMP13, MMP3, SOX9
Column: 264_2023_Article_5930.nxml--Name
Caption: cDNA synthesis was done with the Transcriptor First Strand cDNA Synthesis Kit (#0437901**2**)  Primer sequences used (ACAN, aggrecan; COL1, collagen 1A1 gene; COL2, collagen 2 gene; GAPDH, glyceraldehyde 3-phosphate dehydrogenase; MMP (1/13), matrix metalloproteinase-3(/13) gene; SOX9, SRY-box transcription factor 9)GAPDHACANCOL1A1COL2A1MMP3MMP13SOX9

Paper: PMC10766657
